Source: Rummagene, which extracts columns of genes from supplementary tables. Genes are given as human symbols even where the study used another organism, and not in the table's order.

Genes (881): A1BG AAMDC AARSD1 ABHD14B ABO ACE ACHE ACP6 ACVRL1 ACY1 ACY3 ADA2 ADAM15 ADAM22 ADAM23 ADAM8 ADAMTS15 ADAMTS8 ADAMTSL5 ADGRB3 ADGRD1 ADGRE1 ADGRE2 ADGRE5 ADH1B ADM AFAP1 AFP AGER AGRN AGRP AGT AHNAK AHNAK2 AHSG AHSP AKR7L ALDH1A1 ALDH3A1 ALPI ALPP AMIGO2 AMN AMPD3 AMY2A AMY2B ANG ANGPTL3 ANPEP ANXA4 AOC1 AOC3 APEX1 APOBR APOC1 APOD APOE APOF APOL1 APOM APRT ARG1 ARHGEF10 ARHGEF5 ARNT ARSA ARSB ART3 ASAH1 ASAH2 ASGR2 ASRGL1 ASS1 ATF2 ATRAID ATRN B3GNT7 B4GAT1 BCAM BCAT1 BCHE BLMH BOLA1 BPIFA2 BPIFB1 BPIFB2 BRSK2 BST1 BST2 BTC BTD BTN3A2 C1QTNF5 C1QTNF9 C1R C1RL C1S C4BPB C7 C8B C9 CA1 CA14 CA4 CA5A CA6 CALCB CAPG CAPS CASP7 CAT CBLIF CBLN4 CCL11 CCL14 CCL15 CCL16 CCL18 CCL22 CCL23 CCL24 CCL25 CCL8 CCN3 CCN4 CCS CD101 CD109 CD14 CD160 CD163 CD164L2 CD177 CD1C CD200R1 CD207 CD209 CD244 CD248 CD27 CD274 CD2AP CD300A CD300C CD300E CD300LF CD300LG CD302 CD33 CD36 CD38 CD4 CD46 CD48 CD55 CD58 CD6 CD7 CD70 CD79B CD80 CD86 CD8A CD93 CDA CDCP1 CDH1 CDH17 CDH23 CDH5 CDH6 CDHR5 CDNF CDON CDSN CEACAM1 CEACAM21 CEACAM5 CEACAM8 CELA3A CELSR2 CEP112 CES1 CES2 CFB CFC1 CFH CFHR2 CFHR4 CFHR5 CFI CGREF1 CHGB CHI3L1 CHIT1 CHL1 CHMP6 CILP CLEC10A CLEC11A CLEC12A CLEC1A CLEC4A CLEC4C CLEC4M CLEC5A CLEC6A CLGN CLMP CLPS CLSTN2 CLSTN3 CLU CLUL1 CNDP1 CNTN1 CNTN2 CNTN3 CNTN4 CNTN5 COCH COL18A1 COL24A1 COL28A1 COL2A1 COL3A1 COLEC12 COMT COQ7 CPA2 CPA4 CPB2 CPE CPM CPOX CPPED1 CPQ CPVL CPXM1 CPXM2 CR1 CREG1 CRELD1 CRELD2 CRH CRHBP CRIPTO CRISP2 CRISP3 CRNN CRTAC1 CRTAM CRYBB2 CRYGD CSF1R CSF2RB CSF3R CSPG4 CST1 CST5 CTBS CTRC CTRL CTSB CTSD CTSE CTSF CTSL CTSS CTSZ CUZD1 CXCL1 CXCL11 CXCL16 CXCL17 CXCL5 CYB5R2 CYTH3 CYTL1 DAPK2 DBH DCTPP1 DCXR DDAH1 DDC DDR1 DHRS4L2 DKK1 DKK4 DKKL1 DLK1 DLL1 DPEP1 DPEP2 DPP7 DPT DSCAM DTD1 DYNLT1 ECHDC3 ECHS1 ECM1 EDAR EDDM3B EDIL3 EFHD1 EGFL7 EGFLAM EGLN1 EHBP1 ENG ENO2 ENPP5 ENPP6 ENPP7 ENTPD2 ENTPD5 ENTPD6 EPCAM EPHA4 EPPK1 EPS8L2 ERBB2 ERBB4 ERMAP ERN1 ERP44 ESYT2 EXTL1 F11 F12 F13B F3 F7 FAM171B FAM20A FAM3B FAM3D FAS FBLN2 FCAMR FCER2 FCGR2A FCGR2B FCGR3B FCN1 FCN2 FCRL1 FCRL2 FCRL3 FCRL5 FCRL6 FCRLB FETUB FGF2 FGF5 FGFBP2 FGFBP3 FGFR4 FGL1 FLRT2 FLT4 FNDC1 FOLR2 FOLR3 FRZB FUCA1 FUT8 GALNT10 GALNT2 GALNT3 GALNT5 GAMT GAS6 GASK1A GBP4 GC GCNT1 GDF2 GFRA2 GFRAL GGACT GGH GGT1 GGT5 GHR GIMAP7 GLB1 GLIPR1 GLO1 GLRX GM2A GNLY GNPDA2 GP2 GPA33 GPC5 GPD1 GPHA2 GPIHBP1 GPNMB GPR158 GPR37 GRHPR GRIK2 GRN GSR GSTA1 GSTA3 GSTT2B GZMB GZMH HBQ1 HBZ HDDC2 HDGF HEPACAM2 HGFAC HMCN2 HNMT HPGDS HRC HRG HS3ST3B1 HSBP1 HSD17B14 HSDL2 HSPB1 ICAM1 ICAM2 ICAM3 ICAM5 ICOSLG IDI2 IDO1 IDUA IFI30 IFNGR2 IFNLR1 IGF2R IGFBP3 IGFBPL1 IGSF21 IL10RB IL12B IL12RB1 IL15RA IL16 IL17RA IL17RB IL18 IL18BP IL18R1 IL19 IL1R2 IL1RAP IL1RN IL22RA1 IL2RA IL31RA IL32 IL33R IL34 IL36R IL4R IL5RA IL6R IL6ST IL7R IMMT INHBC INSL4 IQGAP2 ISM1 ITGA2 ITGAL ITGB6 ITIH1 ITIH3 ITIH4 ITPA ITPRIP KAZALD1 KDR KEL KHK KIR2DL2 KIR2DL3 KIR2DS4 KIR3DL1 KLB KLK1 KLK10 KLK12 KLK13 KLK14 KLK15 KLK4 KLK7 KLK8 KLKB1 KLRD1 KLRK1 KYAT1 LAIR2 LAMB1 LAMP1 LAYN LBP LCN15 LCP1 LDLR LECT2 LEFTY2 LEPR LGALS3 LGALS3BP LGALS8 LGALS9 LHPP LILRA2 LILRA5 LILRA6 LILRB2 LILRB4 LILRB5 LIPF LPA LPL LPO LRFN2 LRG1 LRIG1 LRP1 LRP11 LRPAP1 LRRC25 LRRC37A2 LRRN1 LSP1 LTA LTBP3 LY6D LY75 LY9 LYPD3 LYZL2 MAMDC2 MAN2B2 MANSC4 MAPKAPK2 MARCO MATN3 MBL2 MCAM MDGA1 MDK MEGF11 MELTF MEP1B MERTK MFAP5 MFGE8 MIA MICALL2 MILR1 MLN MME MMP1 MMP10 MMP12 MMP13 MMP3 MMP8 MMP9 MOCS2 MOG MRC1 MRI1 MSLN MSMB MSR1 MST1 MTSS2 MUC16 MUC2 MYOC NAAA NADK NAGPA NAPRT NCAM1 NCAM2 NCR1 NCR3LG1 NEO1 NFASC NID1 NID2 NINJ1 NMI NMNAT1 NOTCH1 NOTCH2 NOTCH3 NPC2 NPHS1 NPL NPTX1 NPTX2 NPTXR NPY NRCAM NT5C NT5E NUCB2 NUDT2 OBP2B OGN OLFM4 OSCAR OSMR OXT P4HB PADI4 PAEP PAM PAMR1 PAXX PBLD PCDH17 PCDH9 PCDHB15 PCOLCE PCSK7 PCSK9 PDCD1LG2 PDCD6 PDGFRA PDGFRB PDZD2 PEAR1 PECAM1 PECR PENK PEPD PGD PGLYRP2 PGLYRP4 PI16 PI3 PIGR PIK3AP1 PIK3IP1 PILRA PILRB PINLYP PLA2G10 PLA2G1B PLA2G2A PLA2G7 PLAU PLAUR PLB1 PLTP PLXDC2 PLXNB2 PM20D1 PMVK PNLIP PNLIPRP1 PNLIPRP2 PNMA1 PON1 PON2 PON3 PPCDC PPL PPM1F PRAP1 PRCP PRG3 PRND PROC PROCR PROK1 PRR4 PRRT3 PRSS2 PRSS27 PRSS53 PRTG PRTN3 PSCA PSTPIP2 PTGDS PTGR1 PTPRB PTPRC PTPRH PTPRM PTS PTX3 PVALB PVR PXDNL PXN PYDC1 PZP QDPR QPCT QSOX1 RAB6A RARRES1 RBKS RBP5 RBP7 REG3G REG4 RELT RETN RGMA RILP RNASE10 RNASE3 RNASEH2A ROBO4 ROR1 RTN4R S100A3 S100A4 S100P SAA4 SAT2 SBSN SCARA5 SCARF1 SCGB1A1 SCGN SCN4B SDCCAG8 SDK2 SELE SELL SELPLG SERPINA11 SERPINA12 SERPINA4 SERPINA5 SERPINA9 SERPINB8 SERPIND1 SERPINH1 SERPINI1 SERPINI2 SEZ6L SEZ6L2 SFTPA1 SFTPA2 SFTPD SGSH SH3BP1 SHISA5 SIAE SIGLEC1 SIGLEC10 SIGLEC5 SIGLEC6 SIGLEC7 SIGLEC8 SIGLEC9 SIL1 SIRPA SLAMF6 SLAMF7 SLAMF8 SLC39A5 SLITRK6 SLURP1 SMOC1 SMOC2 SMPD1 SMPDL3A SNAP25 SNCG SNX15 SORCS2 SORD SORT1 SPAG1 SPARCL1 SPESP1 SPINK1 SPINK2 SPINK5 SPINK6 SPINT1 SPINT3 SPOCK1 SPON1 SPP1 SPRR3 SSC4D SSC5D SUMF2 SUSD2 SUSD4 SUSD5 TACSTD2 TAFA5 TBC1D17 TCL1A TCN1 TCN2 TCOF1 TCTN3 TDRKH TEK TF TFF2 TGFBI TGOLN2 THBS2 THOP1 THTPA THY1 TIE1 TLR1 TLR3 TMEM132A TMPRSS15 TMPRSS5 TNC TNFAIP2 TNFRSF10A TNFRSF10B TNFRSF10C TNFRSF19 TNFRSF1B TNFSF10 TNFSF13 TNN TNR TNXB TOP1 TOR1AIP1 TP53I3 TPMT TPP1 TPSAB1 TREH TRIM58 TSPAN8 TTF2 TTR TXNDC15 TYRO3 ULBP2 UMOD UPB1 UROD VASN VCAM1 VCAN VEGFA VIT VMO1 VNN1 VNN2 VSIG10 VSIR VTCN1 VWC2 WASF1 WFDC1 WFDC12 WFIKKN1 WFIKKN2 XCL1 ZBTB16 ZP3
Column: jci-134-181802-s027.xlsx-ST6-Assay

Genes (55): ACE AFAP1 APOF APOL1 ATRAID CCL14 CCL15 CCL23 CCL24 CCL7 CCS CD300C CD300LF CD33 CEACAM1 CEACAM21 CES2 CLEC4A CPA4 CRIPTO CSF2RB CTSH CXCL11 ENPP5 FBLN2 FGF5 FRZB FUT8 GALNT5 HDDC2 HDGF HSBP1 ICAM5 IL1RAP IL6R LRIG1 LRP11 LRRC37A2 LY75 NFASC NOTCH2 NT5E PADI4 PIGR PLXDC2 PRR4 SELPLG SERPINA11 SMPDL3A SPINK4 TGFBI TLR1 TLR3 VSIG10 WFIKKN2
Column: jci-134-181802-s027.xlsx-ST7-Protein

Genes (138): AAMDC AARSD1 ABHD14B ACP6 ADAM8 AFP AGER ANGPTL3 ANXA4 APOD APRT ASAH1 ATF2 BTN3A2 CCS CD101 CD2AP CD300C CD36 CD46 CD48 CD86 CDH6 CES2 CFB CFC1 CLEC12A CLEC4A CLEC5A CLEC6A CLSTN3 CNTN1 CPB2 CRTAM CSF1R CSF3R CTSB CTSS CXCL5 DHRS4L2 DLK1 DPEP2 DPP7 FAS FCER2 FCN1 GALNT2 GBP4 GGACT GLIPR1 GM2A GNLY GNPDA2 GSTT2B HBQ1 HDDC2 HSBP1 HSD17B14 IFI30 IL12RB1 IL18 IL32 IL6R IL7R ITIH4 ITPA KIR2DL2 KIR2DS4 KIR3DL1 KLB KLRK1 LGALS3 LGALS3BP LGALS8 LHPP LILRA2 LILRA5 LILRB2 LRRC37A2 LSP1 LTBP3 MDGA1 MILR1 MLN MMP1 MRI1 NAAA NINJ1 NPC2 NPL NPTX2 NUCB2 NUDT2 OSCAR PAM PAXX PCOLCE PCSK7 PDCD1LG2 PDCD6 PLAU PLAUR PRAP1 PROC PROCR PRSS2 PSCA PTGDS PTPRB PTS PVALB QPCT RBP7 RETN SDCCAG8 SDK2 SELL SERPIND1 SH3BP1 SIGLEC10 SIGLEC5 SIGLEC9 SIRPA SLC39A5 SPAG1 SUMF2 TBC1D17 TGOLN2 THTPA TNFRSF10A TNFSF13 TOR1AIP1 TPMT TTF2 ULBP2 VMO1 VNN2 XCL1
Column: jci-134-181802-s027.xlsx-ST8-Assay

Genes (146): AARSD1 ABHD14B ACP6 ADAM8 AGER ANXA4 APRT ASAH1 ATOH8 BTN3A2 C2 CAPS2 CCS CD101 CD2AP CD300C CD36 CD46 CD48 CD86 CDH6 CLEC12A CLEC4A CLEC6A CLSTN3 CRTAM CSF1R CSF2RB CSF3R CTSB CTSS CXCL5 DDT DDTL DENND11 DHRS4 DHRS4L2 DOCK7 DPEP2 DPEP3 DPP7 EIF4A1 FAM89B FAS FCER2 FUOM GBP1 GGA1 GLIPR1 GM2A GNLY GNPDA2 GUF1 HDDC2 HEATR1 HP HSBP1 HSD17B14 IFI30 IL18 IL32 IL6R IL7R INTS4 ITPA JRK KANSL1 KIR2DL3 KIR2DS4 KLRK1 LCNL1 LEMD2 LGALS3 LGALS3BP LGALS8 LHPP LILRA1 LILRA5 LILRB2 LRRC37A2 LSP1 MDGA1 MILR1 MMP1 MRI1 MS4A7 NAAA NABP2 NCF4 NELFE NHLRC1 NINJ1 NLRC4 NPC2 NPL NPTX2 NSF NUCB2 NUDT2 NUMA1 OLFM1 OSCAR PAFAH1B2 PAM PAXX PDCD1LG2 PDCD6 PGAP6 PLAUR PROCR PTPRB PVALB QPCT RBP7 RETN RNF5 RPL27 RPL9 SDCCAG8 SDK2 SELL SH3BP1 SIGLEC10 SIGLEC14 SIGLEC7 SIRAL2 SIRPA SPAG1 STAT2 SUMF2 TBC1D17 TGOLN2 TMEM225B TNFRSF10A TNNI2 TOR1AIP1 TPMT TTF2 ULBP1 ULBP2 VMO1 VNN2 XCL1 XCL2 ZC3H13 ZNF511
Column: jci-134-181802-s027.xlsx-ST8-gene; jci-134-181802-s027.xlsx-ST8-external_gene_name

Genes (197): ABO ACE ADA2 ADAMTS15 ADH1B AKNA ALDH1A1 ALDH3A1 AMPD3 ANXA2 AOC3 ARHGEF5 ASS1 ATG13 ATN1 BABAM2 BPIFA2 BPIFB4 BRSK2 BTN3A2 C8A CCN3 CD109 CD2AP CD4 CD48 CD58 CD7 CD8A CDON CFH CFHR2 CFI CHGB CHI3L1 CHPT1 CLMP CLU CNDP1 CNTN4 COL23A1 COL6A1 COLEC12 COMT CPA4 CPE CPQ CR1 CRELD1 CRISP3 CSF2RB CTBS CTCF CTSL CTSZ CYB5R2 CYTH3 DBH DPP7 DPT ECHS1 EDIL3 EGFL7 EPPK1 FAM234A FAP FAS FCGR2A FCMR FCRL6 FLRT2 FOLR1 FUCA1 FUOM GAL3ST2 GALNT10 GALNT3 GC GGA1 GGACT GGT1 GIMAP7 GLIPR1 GLO1 GPR158 GRHPR GSR GZMB GZMH HDDC2 HLA-B HMCN2 IFNLR1 IL18BP IL1R2 IL2RA IL31RA IL33R IL6R IL7R ITIH4 ITPA KHK KLK14 KLKB1 KYAT1 LAMB4 LBP LGALS9 LHPP LPL LRIG1 LRP11 LSP1 LST1 LUZP2 LY6D MANSC4 MAP3K2 MARCO MEGF11 MLH3 MMP10 MMP3 MRPL58 MSR1 NCAM1 NEO1 NID1 NPTXR NRCAM OSCAR P4HB PAXX PBLD PCED1B PCSK9 PDGFRA PGAP3 PGLYRP4 PI16 PIGR PIK3AP1 PLA2G1B PM20D1 PON2 PON3 PRCP PRG3 PROCR PTPRC PTPRH RALGPS2 RBM43 RELT RGMA RHBDD1 RILP RRP9 SAMD11 SCARF1 SEPTIN9 SERPINA9 SETMAR SFMBT1 SFTPA2 SFTPD SGSH SHANK1 SIGLEC6 SIGLEC8 SIGLEC9 SMARCD1 SPINK1 SPINT2 SPP1 ST3GAL4 ST6GAL1 SUSD4 TARS2 TCAF2 TCN1 THTPA TIMD4 TMC7 TMEM17 TMPRSS15 TNR TNXB TPP1 TTR TXNDC15 UPB1 USP32 VIT VTN VWC2
Column: jci-134-181802-s027.xlsx-ST9-genecodeinfo

Genes (290): AARSD1 ACE ACHE ACY1 ACYP1 ADA2 ADAM15 ADAMTS15 ADH1B AGRN AGRP AHSP AKR7L ALDH1A1 ALDH3A1 AMIGO2 AMN AMPD3 AMY2A ANG ANGPTL1 ANGPTL3 ANXA2 AOC1 AOC3 APOL1 ARHGEF5 ASS1 BPIFA2 BPIFB1 BRSK2 BTN3A2 C1QL2 C1QTNF5 C8B CA4 CALCB CCN3 CD109 CD1C CD200R1 CD2AP CD300A CD4 CD48 CD58 CD7 CD8A CD93 CDON CELA3A CFHR2 CFI CHGB CHI3L1 CHIT1 CLEC11A CLMP CLU CNDP1 CNTN4 COLEC12 COMT COQ7 CPA4 CPE CPQ CPVL CR1 CRELD1 CRISP2 CRYBB2 CSF2RB CST5 CTBS CTSE CTSL CTSZ CUZD1 CYB5R2 CYTH3 DBH DDR1 DKK4 DPP7 DPT DSCAM ECHDC3 ECHS1 ECM1 EDIL3 EGFL7 EHBP1 ENO2 ENPP5 ENTPD2 EPPK1 EPS8L2 ERBB2 ERBB4 F3 FAP FAS FCAMR FCGR2A FCGR2B FCRL6 FGFBP2 FLRT2 FLT4 FOLR2 FUCA1 GALNT10 GALNT2 GALNT3 GGACT GGH GGT1 GIMAP7 GLIPR1 GLO1 GNPDA2 GP2 GPD1 GPIHBP1 GPR158 GRHPR GSR GSTA3 GSTT2B GZMB GZMH HBZ HDDC2 HEPACAM2 HMCN2 ICAM2 ICOSLG IDUA IFNLR1 IGFBPL1 IL18BP IL1R2 IL2RA IL31RA IL33R IL6R IL7R ITIH1 ITIH4 ITPA ITPRIP KEL KHK KIR2DL3 KLK12 KLK14 KLK15 KLK8 KLKB1 KLRD1 KYAT1 LAIR2 LAMB1 LAMP1 LBP LGALS9 LHPP LILRA5 LPL LPO LRIG1 LRP1 LRP11 LRRC37A2 LSP1 LTA LUZP2 LY6D LY75 LYPD8 MAMDC2 MANSC4 MDK MEGF11 MFGE8 MICB MME MMP1 MMP10 MMP13 MMP3 MSR1 MUC16 MUC2 NCAM1 NEO1 NID1 NMI NMNAT1 NPC2 NPTXR NRCAM NT5C OCLN ORM1 OSCAR P4HB PAXX PBLD PCDH12 PCSK9 PDE5A PDGFRA PEPD PGLYRP4 PHYKPL PI16 PIGR PIK3AP1 PLA2G1B PLTP PM20D1 PMVK PON2 PON3 PPP1R14A PRAP1 PRCP PRG3 PROC PRRT3 PRSS2 PRTG PTPRC PTPRH PYDC1 QSOX1 RAB6A RBKS RBP5 RELT RGMA RILP RNASE3 RTN4R S100A4 SCARF1 SELE SELPLG SEPTIN9 SERPINA9 SERPINI2 SETMAR SFTPA2 SFTPD SGSH SH3BP1 SIGLEC6 SIGLEC8 SIGLEC9 SORT1 SPINK1 SPP1 SPRR3 SSC4D SUSD4 SWAP70 TACSTD2 TAFA5 TCN1 TCOF1 THTPA THY1 TIMD4 TMPRSS15 TNFAIP2 TNFRSF19 TNR TNXB TOMM20 TOR1AIP1 TPP1 TTR TXNDC15 UMOD UPB1 VCAN VIT VWC2
Column: jci-134-181802-s027.xlsx-ST9-Assay

Genes (139): ABHD14B ABO ACE ADAM15 ADAMTSL4 AGER AHSP ALPI AMY2A AMY2B ANGPTL3 APOL1 APOM ART3 BCAM BPIFB2 C1QTNF5 CA1 CCL24 CD209 CD244 CD36 CD58 CD70 CD93 CDH17 CDH5 CELSR2 CLEC1A CLEC4M CLU CPVL CRTAC1 CTRC CUZD1 CXCL1 DCXR DKK3 DPEP1 DPP7 DYNLT1 ENG ENTPD6 EPHA4 F11 F12 F7 FAM3D FCAMR FCGR3B FCN1 FCRL1 FCRL6 FCRLB FETUB GALNT2 GC GDF2 GFRAL GGT1 GGT5 GP2 GRN HBQ1 HBZ HDGF ICAM2 IL18BP IL33R IL4R IL6R KIR2DL2 KIR2DL3 KLKB1 LILRB5 LPA LPL LRP1 LRPAP1 LTA LUZP2 MMP13 MRC1 MSLN MUC16 MUC2 NADK NAPRT NOTCH1 NPTX1 NPY OBP2B OCLN OSCAR PCDH17 PCDH9 PCSK9 PEAR1 PECAM1 PEPD PIGR PLTP PMVK PNLIP PNLIPRP2 PROC PROCR PTPRM PYDC1 RARRES1 REG4 ROBO4 S100A4 SELE SERPINA5 SERPIND1 SERPINI1 SERPINI2 SGSH SIGLEC8 SLAMF8 SORD SORT1 TCN1 TEK TF TIE1 TIMD4 TNFSF10 TNFSF13 TPMT TPP1 TPSAB1 TRIM58 TXNDC15 UMOD VEGFA WASF1 WFIKKN1
Column: jci-134-181802-s027.xlsx-ST10-Assay

Genes (63): ABO ACE AGER APOM ART3 CD163L1 CD244 CD36 CD58 CLU CTRC CTSS CYTH3 DCXR DDO DPEP1 EEF1D FAM234A FCMR FCRL2 FCRL6 FETUB FUT9 GAL3ST2 GC GGT1 GGT5 HLA-B HRG IL18BP IL33R IL4R IL6R KNG1 LILRB5 LPL LST1 LUZP2 MAP3K2 METTL25B MOG MRC1 MSLN MSR1 PCBP4 PCDH9 PCSK9 PIGR PNLIPRP2 PROCR RAB40C RARRES1 SIGLEC8 SLAMF8 SUN5 TCN1 TF TIMD4 TNFSF10 TPP1 TRIM58 TXNDC15 USP47
Column: jci-134-181802-s027.xlsx-ST10-genecodeinfo

Genes (58): ABO ADH1B AMPD3 AOC3 ASAH1 ASS1 C8A CD8A CENPP CFHR2 CLMP CNTN5 CRTAM CSF2RB CTRL CTSB CTSL CYTL1 DDC FAM234A FAP FCRL2 FGF2 FUT9 GBP4 GLO1 HLA-B IL18BP IL6R ITIH4 KAZALD1 KLK14 KLKB1 LUZP2 LZIC MAP3K2 MEGF11 METTL25B PCSK9 PDCD6 PON3 PRG3 PSTPIP2 RBM43 SAMD11 SBF2 SDK2 SEPTIN9 SFMBT1 SHANK1 SLAMF7 SORCS2 SPP1 ST3GAL4 TCN1 TNFRSF1B TNN VMO1
Column: jci-134-181802-s027.xlsx-ST11-genecodeinfo

Genes (83): ADH1B ADM AGRN AHSP AMPD3 AOC3 APOL1 ASAH1 ASS1 C8B CD8A CFHR2 CLEC11A CLEC5A CLMP CNTN5 CPVL CRTAM CRYBB2 CSF2RB CTRC CTRL CTSB CTSL CUZD1 CYTL1 DDC DKK4 DPP7 DSCAM ERBB4 FAP FCN1 FCRL1 FGF2 FGFBP2 GBP4 GLO1 GP2 HBZ HDGF ICAM2 IL12A IL18BP IL6R ITIH1 KAZALD1 KIR3DL1 KLK14 KLK15 KLKB1 LGALS8 LUZP2 LYPD8 MEGF11 MME MSR1 MUC2 NMI OCLN OGN PCSK9 PDCD6 PON3 PRG3 PROC PSTPIP2 RBP7 S100A4 SDK2 SELE SEPTIN9 SLAMF7 SNCG SORCS2 SORT1 SPP1 TCN1 TNFRSF10A TNFRSF1B TNN UMOD VMO1
Column: jci-134-181802-s027.xlsx-ST11-Assay

Genes (105): ABO ACE ACYP1 ADAM15 ADAMTSL4 AHSP ALPI AMY2A AMY2B ANGPTL3 APOL1 BCAM C1QTNF9 CA1 CCL18 CD1C CD209 CD244 CD36 CD58 CD70 CDH17 CDH5 CELSR2 CFHR5 CLEC1A CLEC4M CNTN5 CPM CPVL CTRC CUZD1 ECM1 ENG EPHA4 F11 F12 F7 FAM3D FCGR3B FCN1 FCRL1 FCRL6 FCRLB GALNT2 GC GDF2 GFRAL GGT1 GGT5 GP2 GRN HBQ1 HBZ HDGF ICAM2 IL33R IL34 IL6R KLKB1 LGALS3BP LILRB5 LPA LPL LRPAP1 MUC2 NADK NOTCH1 NPY OCLN PCDH17 PCSK9 PEAR1 PECAM1 PMVK PNLIP PNLIPRP2 PON3 PRND PROC PROCR PTPRM PYDC1 REG4 ROBO4 S100A4 SELE SERPINA5 SERPIND1 SERPINI1 SERPINI2 SLAMF7 SLAMF8 SMPDL3A SORD SORT1 TCN1 TEK TF TIE1 TIMD4 TNFSF13 TPMT TPP1 WFIKKN1
Column: jci-134-181802-s027.xlsx-ST12-Assay

Genes (42): ABO ACE C1QTNF9 CCL18 CD163L1 CD244 CD36 CD58 CFHR5 CNTN5 CPM CTSS FAM234A FCRL2 FCRL6 FUT9 GC GGT1 GGT5 IL33R IL34 IL6R KNG1 LGALS3BP LILRB5 LPL LRPAP1 MAP3K2 METTL25B MLH3 PCSK9 PNLIPRP2 PROCR RAB40C SLAMF7 SLAMF8 SMPDL3A TARS2 TCN1 TF TIMD4 TPP1
Column: jci-134-181802-s027.xlsx-ST12-genecodeinfo

Genes (922): A1BG AAMDC AARSD1 ABHD14B ABO ACE ACHE ACP6 ACVRL1 ACY1 ACY3 ACYP1 ADA2 ADAM15 ADAM22 ADAM23 ADAM8 ADAMTS15 ADAMTS8 ADAMTSL4 ADAMTSL5 ADGRB3 ADGRD1 ADGRE1 ADGRE2 ADGRE5 ADH1B ADM AFAP1 AFP AGER AGRN AGRP AGT AHNAK AHNAK2 AHSG AHSP AKR7L ALDH1A1 ALDH3A1 ALPI ALPP AMIGO2 AMN AMPD3 AMY2A AMY2B ANG ANGPTL1 ANGPTL3 ANPEP ANXA2 ANXA4 AOC1 AOC3 APEX1 APOBR APOC1 APOD APOE APOF APOL1 APOM APRT ARG1 ARHGEF10 ARHGEF5 ARNT ARSA ARSB ART3 ASAH1 ASAH2 ASGR2 ASRGL1 ASS1 ATF2 ATRAID ATRN AXL B3GNT7 B4GAT1 BCAM BCAT1 BCHE BLMH BMPER BOLA1 BPIFA2 BPIFB1 BPIFB2 BRSK2 BST1 BST2 BTC BTD BTN3A2 C1QL2 C1QTNF5 C1QTNF9 C1R C1RL C1S C4BPB C7 C8B C9 CA1 CA14 CA4 CA5A CA6 CALCB CAPG CAPS CASP7 CAT CBLIF CBLN4 CCL11 CCL14 CCL15 CCL16 CCL18 CCL2 CCL22 CCL23 CCL24 CCL25 CCL26 CCL7 CCL8 CCN3 CCN4 CCS CD101 CD109 CD14 CD160 CD163 CD164L2 CD177 CD1C CD200R1 CD207 CD209 CD244 CD248 CD27 CD274 CD2AP CD300A CD300C CD300E CD300LF CD300LG CD302 CD33 CD36 CD38 CD4 CD46 CD48 CD55 CD58 CD6 CD7 CD70 CD79B CD80 CD86 CD8A CD93 CDA CDCP1 CDH1 CDH17 CDH23 CDH5 CDH6 CDHR5 CDNF CDON CDSN CEACAM1 CEACAM21 CEACAM5 CEACAM8 CELA3A CELSR2 CEP112 CES1 CES2 CFB CFC1 CFH CFHR2 CFHR4 CFHR5 CFI CGREF1 CHGB CHI3L1 CHIT1 CHL1 CHMP6 CILP CLEC10A CLEC11A CLEC12A CLEC1A CLEC4A CLEC4C CLEC4M CLEC5A CLEC6A CLGN CLMP CLPS CLSTN2 CLSTN3 CLU CLUL1 CNDP1 CNTN1 CNTN2 CNTN3 CNTN4 CNTN5 COCH COL18A1 COL24A1 COL28A1 COL2A1 COL3A1 COLEC12 COMP COMT COQ7 CPA2 CPA4 CPB2 CPE CPM CPOX CPPED1 CPQ CPVL CPXM1 CPXM2 CR1 CREG1 CRELD1 CRELD2 CRH CRHBP CRIPTO CRISP2 CRISP3 CRNN CRTAC1 CRTAM CRYBB2 CRYGD CRYM CSF1R CSF2RB CSF3R CSPG4 CST1 CST5 CTBS CTRC CTRL CTSB CTSD CTSE CTSF CTSH CTSL CTSS CTSV CTSZ CUZD1 CXCL1 CXCL11 CXCL16 CXCL17 CXCL5 CYB5R2 CYTH3 CYTL1 DAPK2 DBH DCBLD2 DCTPP1 DCXR DDAH1 DDC DDR1 DHRS4L2 DKK1 DKK3 DKK4 DKKL1 DLK1 DLL1 DPEP1 DPEP2 DPP7 DPT DRC8 DSC2 DSCAM DTD1 DYNLT1 ECHDC3 ECHS1 ECM1 EDAR EDDM3B EDIL3 EFHD1 EGFL7 EGFLAM EGLN1 EHBP1 ENG ENO2 ENPP5 ENPP6 ENPP7 ENTPD2 ENTPD5 ENTPD6 EPCAM EPHA4 EPPK1 EPS8L2 ERBB2 ERBB4 ERMAP ERN1 ERP44 ESYT2 EXTL1 F11 F12 F13B F3 F7 FAM171B FAM20A FAM3B FAM3D FAP FAS FBLN2 FCAMR FCER2 FCGR2A FCGR2B FCGR3B FCN1 FCN2 FCRL1 FCRL2 FCRL3 FCRL5 FCRL6 FCRLB FETUB FGF2 FGF5 FGFBP2 FGFBP3 FGFR4 FGL1 FLRT2 FLT4 FNDC1 FOLR2 FOLR3 FRZB FUCA1 FUT8 GALNT10 GALNT2 GALNT3 GALNT5 GAMT GAS6 GASK1A GBP4 GC GCNT1 GDF2 GFRA2 GFRAL GGACT GGH GGT1 GGT5 GHR GIMAP7 GLB1 GLIPR1 GLO1 GLRX GM2A GNLY GNPDA2 GP2 GPA33 GPC5 GPD1 GPHA2 GPIHBP1 GPNMB GPR158 GPR37 GRHPR GRIK2 GRN GSR GSTA1 GSTA3 GSTT2B GZMB GZMH HAVCR1 HBQ1 HBZ HDDC2 HDGF HEPACAM2 HGFAC HMCN2 HNMT HPGDS HRC HRG HS3ST3B1 HSBP1 HSD17B14 HSDL2 HSPB1 ICAM1 ICAM2 ICAM3 ICAM5 ICOSLG IDI2 IDO1 IDUA IFI30 IFNAR1 IFNGR2 IFNLR1 IGF2R IGFBP3 IGFBPL1 IGSF21 IL10RB IL12B IL12RB1 IL15RA IL16 IL17RA IL17RB IL18 IL18BP IL18R1 IL19 IL1R2 IL1RAP IL1RN IL22RA1 IL2RA IL31RA IL32 IL33R IL34 IL36R IL4R IL5RA IL6R IL6ST IL7R IMMT INHBC INSL4 IQGAP2 ISM1 ITGA2 ITGB6 ITIH1 ITIH3 ITIH4 ITPA ITPRIP KAZALD1 KDR KEL KHK KIR2DL2 KIR2DL3 KIR2DS4 KIR3DL1 KLB KLK1 KLK10 KLK12 KLK13 KLK14 KLK15 KLK4 KLK7 KLK8 KLKB1 KLRB1 KLRD1 KLRK1 KYAT1 LAIR2 LAMB1 LAMP1 LAYN LBP LCN15 LCP1 LDLR LECT2 LEFTY2 LEPR LGALS3 LGALS3BP LGALS8 LGALS9 LHPP LILRA2 LILRA5 LILRA6 LILRB1 LILRB2 LILRB4 LILRB5 LIPF LPA LPL LPO LRFN2 LRG1 LRIG1 LRP1 LRP11 LRPAP1 LRRC25 LRRC37A2 LRRN1 LSP1 LTA LTBP3 LUZP2 LY6D LY75 LY9 LYPD3 LYPD8 LYZL2 MAMDC2 MAN2B2 MANSC4 MAPKAPK2 MARCO MATN3 MBL2 MCAM MDGA1 MDK MEGF11 MELTF MEP1B MERTK MFAP5 MFGE8 MIA MICALL2 MILR1 MLN MME MMP1 MMP10 MMP12 MMP13 MMP3 MMP8 MMP9 MNDA MOCS2 MOG MRC1 MRI1 MSLN MSMB MSR1 MST1 MTSS2 MUC16 MUC2 MYOC NAAA NADK NAGPA NAPRT NCAM1 NCAM2 NCR1 NCR3LG1 NEO1 NFASC NID1 NID2 NINJ1 NMI NMNAT1 NOTCH1 NOTCH2 NOTCH3 NPC2 NPHS1 NPL NPTX1 NPTX2 NPTXR NPY NRCAM NT5C NT5E NUCB2 NUDT2 OBP2B OCLN OGN OLFM4 ORM1 OSCAR OSMR OXT P4HB PADI4 PAEP PAM PAMR1 PAXX PBLD PCDH12 PCDH17 PCDH9 PCDHB15 PCOLCE PCSK7 PCSK9 PDCD1LG2 PDCD6 PDE5A PDGFRA PDGFRB PDZD2 PEAR1 PECAM1 PECR PENK PEPD PGD PGLYRP2 PGLYRP4 PHYKPL PI16 PI3 PIGR PIK3AP1 PIK3IP1 PILRA PILRB PINLYP PLA2G10 PLA2G1B PLA2G2A PLA2G7 PLAU PLAUR PLB1 PLTP PLXDC2 PLXNB2 PM20D1 PMVK PNLIP PNLIPRP1 PNLIPRP2 PNMA1 PON1 PON2 PON3 PPCDC PPL PPM1F PPP1R14A PRAP1 PRCP PRG3 PRND PROC PROCR PROK1 PRR4 PRRT3 PRSS2 PRSS27 PRSS53 PRTG PRTN3 PSAPL1 PSCA PSTPIP2 PTGDS PTGR1 PTPRB PTPRC PTPRH PTPRM PTS PTX3 PVALB PVR PXDNL PXN PYDC1 PZP QDPR QPCT QSOX1 RAB6A RARRES1 RBKS RBP5 RBP7 REG3G REG4 RELT RETN RGMA RILP RNASE10 RNASE3 RNASEH2A ROBO4 ROR1 RTN4R S100A3 S100A4 S100P SAA4 SAT2 SBSN SCARA5 SCARF1 SCGB1A1 SCGN SCLY SCN4B SCPEP1 SDCCAG8 SDK2 SELE SELL SELPLG SEPTIN9 SERPINA11 SERPINA12 SERPINA4 SERPINA5 SERPINA9 SERPINB8 SERPIND1 SERPINH1 SERPINI1 SERPINI2 SETMAR SEZ6L SEZ6L2 SFTPA1 SFTPA2 SFTPD SGSH SH3BP1 SHISA5 SIAE SIGLEC1 SIGLEC10 SIGLEC5 SIGLEC6 SIGLEC7 SIGLEC8 SIGLEC9 SIL1 SIRPA SLAMF6 SLAMF7 SLAMF8 SLC39A5 SLITRK6 SLURP1 SMOC1 SMOC2 SMPD1 SMPDL3A SNAP25 SNCG SNX15 SORCS2 SORD SORT1 SPAG1 SPARCL1 SPESP1 SPINK1 SPINK2 SPINK5 SPINK6 SPINT1 SPINT3 SPOCK1 SPON1 SPP1 SPRR3 SSC4D SSC5D SUMF2 SUSD2 SUSD4 SUSD5 SWAP70 TACSTD2 TAFA5 TBC1D17 TCL1A TCN1 TCN2 TCOF1 TCTN3 TDRKH TEK TF TFF2 TFPI2 TGFBI TGOLN2 THBS2 THOP1 THTPA THY1 TIE1 TIMD4 TLR1 TLR3 TMEM132A TMPRSS15 TMPRSS5 TNC TNFAIP2 TNFRSF10A TNFRSF10B TNFRSF10C TNFRSF19 TNFRSF1B TNFSF10 TNFSF13 TNN TNR TNXB TOMM20 TOP1 TOR1AIP1 TP53I3 TPK1 TPMT TPP1 TPSAB1 TREH TRIM58 TSPAN8 TTF2 TTR TXNDC15 TYRO3 ULBP2 UMOD UPB1 UROD VASN VCAM1 VCAN VEGFA VIT VMO1 VNN1 VNN2 VSIG10 VSIR VTCN1 VWC2 WASF1 WFDC1 WFDC12 WFIKKN1 WFIKKN2 XCL1 ZBTB16 ZP3
Column: jci-134-181802-s028.xlsx-Figure_3A-Assay; jci-134-181802-s028.xlsx-Figure_3A-Original_Olink_Assay

Paper: PMC11527441 (part 2 of 2)
